Paper: PMC8708315
Gene lists read by software from the paper's tables and supplementary files (Rummagene). Names were converted to human gene symbols, whatever the organism studied; row order is not kept.

Column: jcm-10-05805.nxml--CD_Name
Caption: The phenotypic characteristic of CML LSCs is summarized in **Table 2**  Phenotypic characteristic of CML LSCsProgenitor CellsCD34+/CD38+CD25CD26CD33CD36CD44CD47CD52CD93CD99CD117CD123CD133CD157CD371-
Genes (14): CD33 CD44 KIT DPP4 CLEC12A CD47 PROM1 CD34 CD93 BST1 CD99 IL3RA CD36 CD52
